Paper: PMC4865852
Source: Rummagene, which extracts columns of genes from supplementary tables. Genes are given as human symbols even where the study used another organism, and not in the table's order.

Column: srep25838-s3.xls-Sheet1-Unnamed_0
Caption: Supplementary Table S2
Genes (250): A2M, AASS, ABAT, ABCC2, ACADL, ACTA2, ADAM19, ADAM23, ADCY2, ADGRA2, AGBL3, AHI1, AKR7A2, AMBP, ANGPTL1, ANGPTL4, APOA1, APOA2, APOM, APP, AQP3, ARHGAP21, ARHGAP31, ARL6IP5, ARNT2, ATP2C2, BTG2, C5, CA2, CA3, CAB39L, CASP1, CAV2, CCDC59, CCL11, CD109, CD302, CD70, CDA, CDC25B, CDH11, CDH13, CDO1, CLDN4, CLDN8, CNN1, CNTLN, COL14A1, COL3A1, COL5A2, COL6A3, COX6C, CP, CPB2, CPE, CPN1, CPXM2, CRABP2, CTSK, CXCL14, DAB1, DOCK8, DPP4, DRAM1, EDN1, EDNRA, EEA1, EGR1, EGR2, EGR3, ENPP2, ENTPD1, EPHX1, ERMP1, F11R, F2, F2R, FABP1, FADS3, FAP, FGF2, FGFR4, FKBP10, FKBP3, FLNC, FMO1, FOLR2, FOXA1, FRMD4B, FST, GALNT3, GHR, GPC3, GUCY1B1, HAPLN1, HBEGF, HEBP2, HEY2, HHEX, HKDC1, HMGCS2, HNF4A, HPD, HPX, HRG, HSD17B2, HSPA4L, HTR1B, IFI44, IFNGR1, IRF6, ITGA2, ITGA4, ITGA8, ITIH2, ITIH4, KCNE4, KCNK5, KHDRBS3, KIF3A, KIFAP3, KRT18, KRT8, LEAP2, LGALS3, LIPC, LRRC1, LRRK2, LUM, LY96, MAL2, MAN1A1, MAT1A, MBNL3, MBOAT1, MICAL1, MMD, MMP12, MMP16, MMP2, MMP7, MOSPD1, MPZL2, MTSS1, MYL1, MYLK, MYO5A, MYO5B, NEU1, NFKBIA, NHERF1, NPY1R, NQO1, NRP1, NTRK3, NUP210, OLR1, OSR2, OSTF1, OTC, PC, PCDH7, PCOLCE2, PCSK6, PDE1C, PDE3A, PDGFRB, PDK1, PDK4, PEMT, PERP, PFKFB1, PHYHD1, PIK3AP1, PIP4K2A, PKM, PKP2, PLA1A, PLA2G12B, PLG, POPDC1, POSTN, PRDM5, PRKG1, PRLR, PTGFR, PTK7, RASA1, RASAL2, RASGRP1, RBP1, RBP4, RDH10, RGCC, RGS16, RHOB, RHOJ, ROBO1, ROR2, RUNX1T1, S100G, SALL1, SALL4, SCML2, SFRP2, SFRP5, SGCB, SGCE, SLC15A1, SLC1A1, SLC22A7, SLC27A2, SLC4A4, SLC6A12, SLC7A7, SLC8A3, SLPI, SOX5, SPATA6, SPP1, SSBP2, ST3GAL1, STARD10, STK17B, STMN2, SVEP1, TAGLN, TBX15, TBX18, TBX20, TC2N, TEC, TFAP2A, THBS1, TLR3, TM6SF1, TMC4, TPM2, TRPC4, TRPV6, TTC28, TXNIP, UCHL1, VIL1, VNN1, WNT2B, XIRP1, ZC3H12C, ZFHX4, ZFP42

Column: srep25838-s2.xls-Sheet1-Supplementary_Table_1_The_Normalized_Data_of_Microarray_Analysis_for_Column_Graph
Caption: Supplementary Table S1
Genes (21): ACVR2B, ESRRB, GNL3, KLF4, KLF5, LEFTY2, LIN28A, MYCN, NANOG, NR6A1, PECAM1, PODXL, SMAD2, SMAD3, SOX2, SPARC, STAT3, SUZ12, TBX3, TERT, UTF1
